Gene lists read by software from the paper's tables and supplementary files (Rummagene). Names were converted to human gene symbols, whatever the organism studied; row order is not kept.

Genes (135): ITGAV BIRC3 PLK4 NID1 PIK3R3 BIRC2 RPL19 CTNNA1 RACGAP1 CDC7 CENPH STAT3 NDC80 RASA3 RPS27 FN1 VCAM1 NET1 RRAS PDGFB NCSTN SPRED3 ERBB4 RPL27A NUP98 RASAL3 GNAQ YWHAB CDK2 MYL9 CEP192 RASGRP4 PIK3CD DUSP10 TLR2 TMX3 PDE3A NDE1 PDGFA RASA4 SRC TGFB1 LIF UBE2C DIAPH2 EIF4B ITGB1 RPA2 CSK VCL FLRT2 DIAPH1 NRAS TLN1 AGO4 LAMB3 PRKAA1 SRGAP2 NFKB1 SAMHD1 TPX2 MAX RPS29 HAUS8 ARHGAP29 DHX36 RASA1 RTN4 NCAM1 CDKN2C IKBKB NRP1 GATA6 CCNB1 GNG11 RHOA PSMB10 RPL23A GRB2 VEGFC JAK2 PSMB8 CALM1 KIRREL1 IL2RG MAD2L1 FLNC FYN WDR1 RPS27A IL7R FPR2 EGFR SPTBN1 CENPN RASAL2 DUSP5 TYROBP ITGB3 C3 CAMK2D SOCS3 CSF2RA PTPN6 SPRED1 CD14 RAD21 SELP CENPT TGFB3 SELL PRKAR1A ZWINT ANAPC4 HSPB1 CLTC CAMK2B RCC2 HBEGF KLRD1 NF1 TANK CBL LYN PPP2CA MYL12B ABI2 IQGAP1 CENPI CHN2 RPS15A COL1A1 TJP2 PIK3R1 GSN
Column: Table1.xlsx-Table_S3-Unnamed_54
Caption: Click here for additional data file

Genes (135): TUBGCP2 CAMK2D CREBBP ZWINT PARVA PIK3R1 RPL27A SPRED3 PDGFA ASH2L PDGFB FBLN2 ADAM12 SPTBN1 ARRB1 EGR1 MYD88 IQGAP1 FAU UBE2C CALM1 CBL POLA1 EHD2 KRAS PTEN ABL1 STAG1 PLK1 HAUS7 IRAG1 PSMB10 FYN RASA1 FGA EIF4EBP1 EIF4B TERT MAP3K11 TNFRSF10B USP18 VCAM1 FLNA CFTR SCAI EIF4E2 RPS27A BAK1 DIAPH3 MCM4 NFKB1 PCBP2 MRE11 IL2RG GRB2 PAK2 ST8SIA4 ARRB2 CTCF BUB3 MYO9B HBEGF HSPA5 TPR CHN1 FGFR1 TRIM3 JUN SPRED1 RPL19 PRKAR1A CEP70 ITGB3 PECAM1 TGFB3 GNB1 COL6A2 RPL41 NCAM1 IGF1 RRAS DUSP10 PIK3R3 NRP2 TLR3 DIAPH1 EEF2 CSF2RA ARPC3 SHC1 CALU EGFR C7 COL1A2 SRGAP1 RAP1B NFKB2 COL4A5 POM121 ARHGEF7 RAD21 JAK2 PPP2CB LYN RELA CDK1 AGO1 RASAL2 PSMB8 CEP78 RARRES2 CENPO RPS29 EIF2AK2 CENPU TLR2 BTK PSMB9 AURKB RASGRP4 JUP RASA3 CSK VAV1 RAC1 NFKBIA JAK3 TAOK1 RTN4 CENPE NEK6 ARHGAP11A DYNC1H1 NDE1 ERBB4
Column: Table1.xlsx-Table_S3-Unnamed_55
Caption: Click here for additional data file

Genes (142): PLK4 NDE1 MAPK7 ARHGAP8 NUP155 NCSTN PLK1 NR4A1 JUN UBA52 NFKBIA BIRC3 VASP CAMK2B RPL14 TPX2 CSK RPS27A FLNB MCM5 CENPO RASGRP4 FZR1 EIF3F MAP3K11 RPL19 SHC1 NID2 FGF18 EGFR PTEN ITGAV EFNB2 MAPKAPK2 RASA1 LMNA POLA1 DUSP16 RAP1B RPL41 ARPC2 DHX9 FGFR1 PPP2CB CLASP1 PSMB9 GSN PDGFB PIK3R3 TAB2 BMP1 ITPR3 ARHGAP29 SELP NFKB1 PLEK PRKAR1A CALU JAK3 TPR GRB2 STAM2 SYK PSMB10 IQGAP1 CDCA5 RASA4 CD9 ARRB2 IQGAP3 CEP70 RASAL3 RPL23A MAP3K1 KIF18A PCDH7 COL6A3 RCC2 SRC NCKAP1L ARPC1B VAV2 PSMB8 RPS27 RHOQ PDGFD NRAS RPL27A FAU ABI1 CSF2RA IL2RG CREBBP CTCF PTPN6 CALM1 GSK3B MNAT1 FN1 SPRED1 SPTAN1 MYH10 SP100 PIK3CD CDK1 MAPK11 ARIH1 HSPB1 JAK2 MAPK3 SPC24 IFNLR1 SKA2 SERPING1 SRGAP2 TGFB3 ARHGAP25 LCP2 SPTBN1 MED15 FYN NET1 CD244 UBE2C PARVA STAT3 PLCG2 PSME1 BTK RALB STAG1 BLNK GNG11 PDGFA DHX36 NCAM1 CAMK2D TNFSF15 SOCS3 RASAL2 ST8SIA4 DUSP10
Column: Table1.xlsx-Table_S3-Unnamed_56
Caption: Click here for additional data file

Genes (141): KSR1 MED15 LCP2 RPL41 BCL2L11 MAPKAPK2 SPRED3 GNB4 CDKN1A PDGFA PDGFB CDT1 PAK2 RNASEL RPS21 ECT2 KRAS DHX36 JUN MAP3K11 FN1 CENPE SDCBP PIK3R1 TNFRSF10B FGF18 CAMK2D MAD2L1 UBE2C ARRB1 RSU1 RASA1 RPL23A NUP98 KIRREL1 TREM2 RCC2 CSK CASP1 PLCG2 NCAM1 CALM1 CEP192 FAU ST3GAL4 FYN ARPC5 MYO9A NRP1 SRC STAM2 ITPR3 RAC1 DIAPH2 COL1A1 RAP1B MLKL ADAMTS16 EIF2S1 RHOB TNFSF12 BST2 CDC42 NDC80 ARPC3 CLASP1 CLTC JAK1 RPS29 BUB3 EIF3G VCL SHC1 RPS3 MYH11 RASGRP4 PPP2CB SELP ERBB4 SPTBN1 IL2RG UNC93B1 RPS27 ELMO1 NCSTN MAPK13 PIK3CD CLASP2 POLA1 TPR NRAS MRE11 PIP5K1A LY86 RAD21 PCBP2 ROCK2 JAK3 MLST8 CD44 HIF1A ARPC1A RDH10 NF1 POLA2 EGFR CDK1 RASAL2 MAPK11 SPTBN2 JAK2 PSMB9 RARRES2 DUSP10 ROBO1 E2F1 COL6A1 RASA4 CSF2RA PSMB10 FGF17 CENPM PSMB8 STAG1 ARRB2 CTNNB1 TLR2 YWHAB PDE3A TLN1 CALU GRB2 NCAPG EIF3C SPTAN1 COL5A1 RPS27A PLK1 PPP2CA IQGAP1 GSK3B
Column: Table1.xlsx-Table_S3-Unnamed_57
Caption: Click here for additional data file

Genes (131): ARHGAP23 HMMR TNIP2 NDE1 RPS27A PCDH7 NCK2 ITGB3 TREM2 PPP2CB NFATC1 ARRB1 VCL COL1A1 RASAL3 TNFSF13 PSMB8 PIK3R3 EIF4H RALB SHC1 TPX2 STAG1 CRK ARHGEF9 LYN MED12 ERBB4 FLNC CD244 BMP4 YWHAB RASGRP4 RPS23 CSF2RA SRC EGFR ZWINT SPRED1 NF1 SKA2 MAPK11 BLNK GSN NCKAP1L JAK1 NCAPG2 RPL23A TNFRSF10B NRAS FGB NFKB1 JAK2 KPNB1 CENPF ARRB2 EIF2S1 CLASP2 TLN1 CDKN1A PLCG2 GNB2 FYN RPL27A KIF18A SRGAP1 CAMK2D IL2RA RAP1B TJP1 CD9 CLTC MAP3K1 VEGFB FLNB SRGAP2 NCAPH2 ARHGAP26 PDGFB NFKBIA HBEGF PSMB10 CENPN ST3GAL4 NUP153 EIF3H CDK6 PDGFA PLK4 PIK3R1 VWF KIF12 JUP JAK3 POLD1 PIP5K1A BCL2L11 DUSP16 DHX9 SPTBN1 ROBO1 BTK RAD50 KLC1 NECTIN2 COL5A2 PSME1 EIF3D NCSTN SPCS3 MAPRE1 NRP2 CEP57 RASA1 SPTAN1 GRB2 CD14 BUB3 RASAL2 WAS CENPT INPP5D CEP192 ARPC1B EIF3M GSK3B RPS21 IL7R FN1 TANK DIAPH3
Column: Table1.xlsx-Table_S3-Unnamed_58
Caption: Click here for additional data file

Genes (123): CALM1 ARHGAP25 RAP1B NR4A1 RASGRP4 APC SERPINH1 JAK1 EIF3A CTTN IRF9 IQGAP1 EIF2S1 GNGT2 EGFR ITPR3 SPRED3 CLASP1 VASP COL1A2 DUSP5 NCAM1 CDKN1A PFN1 DUSP10 POLA2 PSMB10 CENPU FAU PSME1 PDGFB VCL BTK ARPC2 NDC80 LY86 GNAQ RRAS CSF2RA NFKB2 HBEGF PLK1 STARD13 CDK4 ARHGAP1 MYD88 MAPK11 CLTA NCAPD2 STAG1 TPR CENPF DSN1 SDC1 TAB2 RPS27A NUP155 CRK GBP2 PIK3R3 GNB5 MLKL AJUBA CD14 DIAPH3 ITGB3 UBA7 NFATC1 PDGFA DUSP16 NCKAP1L LAMB3 CAMK2D PPP2CB IL2RG MED12 PMF1 CENPT YWHAB CENPE PAK2 HSPB1 RASAL3 UNC93B1 FGG CTNNB1 EIF3M PSMB8 ERBB4 CDK6 FGB H2AC20 VEGFC PIK3R1 NRAS C3 PIP5K1A NECTIN1 KLC1 SPTAN1 RAC2 FN1 PIK3CD SHC1 SPTBN1 SSR1 FGF18 JAK3 ARRB2 SRC RPS27 PSMB9 MAPK3 NET1 TOP2A RPS23 RELA CASP1 IL2RA SH3KBP1 COL4A5 ECT2 RCC2
Column: Table1.xlsx-Table_S3-Unnamed_59
Caption: Click here for additional data file

Genes (135): RALGDS SPTAN1 ABL1 HAVCR2 PDGFA CDKN1A PTPN6 SPTBN1 FLT4 ARPC1B TMSB4X POLE2 RASAL2 CBL PDGFB GBP3 MLST8 COL6A3 WEE1 RPS21 YWHAE KIF2A EIF3F IGF1 LGMN HSPA8 AP2A2 PPP2R5B NCKAP1L NFKBIA CSF2RA PLK1 RPS27 MAPK3 CRK ARRB2 PIK3CG FBN1 PSME1 EIF3M ARRB1 VASP KIF12 DUSP16 CEP78 CSK NUP160 IQGAP1 VCL NCSTN MYD88 CENPO PIK3R3 PPP2CB LIF LMNA PIK3R1 NCAPH EIF4EBP1 CDK4 SRC NEK6 CALM1 FMNL2 CENPU NDC80 NFKB1 KIF18A GNB1 CD40 RCC2 IL2RB ARHGAP29 TNFRSF10B ARPC3 ITGB3 TJP1 RASGRP4 CENPH ECT2 NCK1 RPS29 NOD1 KLC1 FGF18 PARVA PSMB10 SPRED3 LIMS1 RPL18 LYN NRAS PSMB8 VEGFB FGFR1 JAK2 GBP2 TPX2 RAD21 FN1 IFNAR1 MYH10 UBE2C RAC2 DUSP5 MAP3K11 RAC1 RAD50 BMP1 YWHAB LMNB1 SP1 SPRED1 AKAP13 IL2RG BCL2 PTAFR TGFB2 LCP2 ARHGAP31 CREBBP ITPR3 CLASP1 CAMK2D ERBB4 NCAM1 HBEGF PIK3R5 IL2RA ANAPC1 FGA PSMB9 CENPF PTEN RAP1B
Column: Table1.xlsx-Table_S3-Unnamed_60
Caption: Click here for additional data file

Genes (132): PIK3R1 PTBP1 ARHGAP23 CAMK2B NCK2 POLE2 ANAPC10 JAK2 CSK NRAS SPRED1 HBEGF GBP3 RPS27 EGFR CDK4 IL2RB DDR1 FLRT2 PSMB10 SELP NCAM1 ARHGAP30 NECTIN2 XPO1 JAK1 VCL YWHAB PIK3CD RALGDS NRG1 FYN SRGAP1 POLA1 IQGAP1 NFKB2 WASF2 DUSP10 EGR1 SPTBN1 LYN PIK3R6 SPRED3 CAMK2D CENPF CTSW KSR1 RASGRP4 PDGFB KIF13B DUSP16 CENPH CEP192 LGALS3BP INPP5D DAB2IP CEP57 PTEN NDE1 KIRREL1 VEGFC NF1 CENPI MYO9B RPL27A EDA2R FGA RAP1B EIF3C TGFB1 FEN1 NEK6 JAK3 GRB2 COL5A1 CEP78 HAVCR2 CALU TANK STAG1 SRC UBE2C PDGFA INCENP LMNA MAPK7 FGF18 CDK2 CPAP PLK1 CENPA ITGB1 TJP1 CD14 CSF2RA EIF4EBP1 ST8SIA4 CLASP2 RASAL3 FN1 CDK6 CDC42 TMSB4X GSK3B LCP2 EIF2AK2 JUN ROBO1 ERBB4 SAMHD1 CDC7 DYNC1I2 ARRB2 VAV3 SPC24 PPP2CB APC CDKN1A RPS23 PPP3R1 RAC1 CTSS FZD1 RPS27A MAPK11 PLK4 BAX ADCY3 PSMB8 RPS29 ITGB3 RASAL2
Column: Table1.xlsx-Table_S3-Unnamed_61
Caption: Click here for additional data file

Genes (131): DHX36 WEE1 ZWINT ACIN1 CENPF KRAS VCL IL18BP TNIP2 RASAL2 RASGRP4 PIK3R3 PSMB9 NUF2 MSN JAK2 CALM1 TAGAP BAX NUP205 PDGFB VWF IL2RB FZD1 ITGB1 PLK1 NCAPG2 CTSS MAPK3 RPS29 VEGFD SP1 NCK1 FLRT2 TAOK1 RASAL3 SPTBN1 FAU RELA PLXNA1 TOP2A MLST8 IQGAP1 NRAS ITGB3 NCAM1 PTEN EIF3G MAP3K1 EIF4B TERT DYNC1H1 PANX1 EDARADD DLC1 IL2RG ITGAV BUB3 USP18 IFNLR1 YWHAB CALU RALGDS HBEGF LIMS1 INPP5D DAB2IP SCAI RPL27A COL5A2 JAK3 RHOJ APC NFKBIA CENPT NUP160 DUSP16 EGFR JUP MYD88 ARRB2 CDK2 RCC2 ARRB1 DUSP10 FYN PPP2CB FGB PIK3CD IL2RA CREBBP KSR1 BLM GNGT2 FN1 NUP153 SPTAN1 MAD2L1 RACGAP1 STAG1 PIK3R5 ITPR3 PSMB8 CENPI IGF1 SPRED1 ARHGAP26 NET1 JAK1 GNB4 PLK4 CAMK2D RPS21 PDGFA CDK1 PPP2R5D WDR1 EGR2 RAP1B VCAM1 ERBB4 CDKN1A PTPN1 P4HA2 CSK RAC2 TREM2 CTNNB1 RPS27A HSPB1 MAPK11
Column: Table1.xlsx-Table_S3-Unnamed_62
Caption: Click here for additional data file

Genes (132): MMP2 TREM2 RIT1 JAK3 CLTA BRCA2 ST8SIA2 DYNC1H1 NCAM1 RAC2 CPAP IL2RG PSMB10 ODF2 FGF18 MNAT1 BCL2 ACIN1 ARRB2 POLA2 EIF3H RAC1 PLK1 RPS27A SPRED3 EZH2 GSK3B JAK1 IQGAP1 TERT DUSP16 CTNNB1 TAOK1 RASAL3 ARPC1B DUSP10 SPTAN1 RDH11 QSOX1 SKA2 CD9 PDGFA PSMB8 GAB2 ARHGAP25 HSP90B1 YWHAE ERBB4 VCAM1 CSK PPP2CB VAV3 NUP62 ARPC4 ARRB1 CREBBP CDK19 NF1 CAMK2D KIF3A MLST8 EIF3G EGR1 HBEGF STARD13 FGB ZWINT SELP SRGAP2 ROCK2 NCK2 RPL27A DUSP5 CLASP1 ITGB3 NDE1 ITPR3 DIAPH1 RASGRP4 TJP1 IKBKB TRIP10 MYL12B LY86 TGFB3 CENPE SPTBN2 RAP1B HAVCR2 RASAL2 TPX2 POM121 VWF PIK3R3 CSF2RA RPS21 JUN SOCS3 GIT1 PIK3CD BST2 RPS27 FYN GRB2 TAB2 LAMB3 CDKN1A ARHGEF3 COL5A2 AGO4 NUP160 CENPU SPTBN1 TMSB4X ITGA11 RPL19 NRAS SET MAPK11 CDK1 EIF3D PIK3R1 NDC80 FGFR1 FGF17 COL18A1 YWHAB PDGFB PANX1 NFKB1 PLCG2 FGG
Column: Table1.xlsx-Table_S3-Unnamed_63
Caption: Click here for additional data file

Genes (124): KIF18A ZWINT RPL41 ERBB4 ADCY3 IL2RA CLASP1 ARHGEF4 MAPK3 BAX VIM FGF17 ARPC5 JAK2 KRAS TUBGCP2 DUSP16 CDK2 IQGAP1 FAU APC CTNNB1 SPRED1 NCAM1 CLASP2 CDK4 NDE1 GNAI3 SPRED3 GRB2 ITPR3 PARVA CENPH IFIH1 TRIM3 CSK PDGFA INPP5D ARRB1 RPS27A SOCS3 ODF2 MAPK6 SPTBN1 KCNMB1 CCNB2 PPP2R5C CD14 PLEK PDGFB NUP153 DUSP5 CSF2RA EIF3G ITGB3 SP100 EIF3A STARD13 PPP2R5B IL2RB GNB5 TNIP2 MYO9A CALM1 SRC MYD88 PTPRS JAK1 NET1 PIK3R3 EIF3H TNFRSF12A POLA1 JUN EGFR PLK1 ARRB2 JAK3 RCC2 PTPN1 CALU CAMK2D PTPN6 LYN SPTAN1 NRAS CDC42 GNG10 PDGFD ITGB1 CDKN1A SDC1 PIK3R1 FYN PSMB10 ITGA11 PPP2CA H2AC20 TUBGCP3 ST8SIA2 NDC80 FN1 RASAL2 RASAL3 FGF18 RAC1 FGG MLST8 TIMP1 IL2RG KIF13B PIK3CD NUP155 RPS23 IKBKB CENPM SPDL1 FGA SRGAP1 NFKB1 FEN1 FGB ITGAV RAP1B
Column: Table1.xlsx-Table_S3-Unnamed_64
Caption: Click here for additional data file

Genes (122): NFATC2 SPTBN1 IL2RG TAB2 MYH10 PTEN RAC2 RDH10 PPP2R5B SYK CENPI SPRED3 ERBB4 NCAPG2 YWHAG ACTR1A NFKBIA BCL2L1 TAX1BP3 ARRB2 RPS27A ITGAM RNASEL XPO1 PDGFB ARHGAP30 FGB YWHAB IL17RD STAG1 IKBKB IQGAP1 RPS23 FN1 NFKB1 TPR EIF3H RAP1B CDC42 L1CAM PIK3R3 FAU ADCY7 CDK1 MAPK3 JAK3 VCAM1 FYN MNAT1 CENPN FMNL3 EGFR NCAM1 RPL23A STARD13 SRC CREBBP ADCY3 COL1A1 PARVB SPHK1 JAK1 SPTAN1 PLK1 PPP2CB DUSP16 PSMB10 PAK2 PIK3CD NR2F2 FGFR1 CTSL DUSP2 SDC1 ACIN1 RASAL3 RAC1 CALM1 EIF3F INPP5D RASGRP4 BAX NF1 CDK6 NECTIN2 DUSP10 DSN1 NRG1 NDE1 NDC80 STAT2 IFIH1 ITPR3 EIF4EBP1 PSMB8 VAV3 RASAL2 FGA VIM CAP1 KIF1A LGMN CLASP2 ARIH1 PDGFA KIF3B FBN1 CSK AGO1 DUSP5 SPRED1 CSF2RA JAG1 UBE2C NFKB2 EMD ARHGAP23 CD9 ARRB1 PPP2CA FGF18 PIK3R1
Column: Table1.xlsx-Table_S3-Unnamed_65
Caption: Click here for additional data file

Genes (123): QSOX1 CENPO RHOU PIK3R3 ITGB3 NF1 NFKBIA JAK3 LGALS3BP CD40 NCK2 IQGAP1 DUSP2 L1CAM EIF3B PIK3R1 BCL2L1 KIF18A IL2RB SPTAN1 ZWINT CAMK2D DUSP16 RASGRP4 MAPK13 PDGFA CENPT ARRB2 CBL YWHAH FZD3 CENPF CDK2 FGA PSMB8 PPP2CB CALM1 NET1 NECTIN1 VAV3 DAB2IP FBN1 POLA2 DUSP5 CTNNB1 SPTBN1 PLK4 BMP4 RAP1B H2AX NR2F2 CLTA NFATC1 RASAL2 CCNB1 EIF4EBP1 MAPK7 FLNB RPS27A NCAM1 EIF3F DUSP8 SPRED3 FYN FAU CTSK ARHGAP29 PPP2R5D FN1 CDK4 MYD88 KIF3A CSF2RA ARPC1B DIAPH3 IFNGR1 PLCG2 STAT2 EIF2AK2 ST3GAL4 EGFR MAPK3 DUSP10 TUBGCP3 JUN ITPR3 CAP1 CTSL JAK1 PDGFB H2AC20 PSMB10 IL2RA CSK TPX2 RASAL3 TUBA1A FGG NR4A1 KRAS JUP EIF3C TAOK1 JAK2 PLK1 FGF17 RAC1 INPP5D ITGB5 RCC2 YWHAQ DUSP1 IL2RG CTNNA1 SPRED1 TJP2 EEF2 ACIN1 TNFRSF14 DIAPH1 DDR1 NRG1 VWF
Column: Table1.xlsx-Table_S3-Unnamed_66
Caption: Click here for additional data file

Genes (119): IL18BP VIM ARPC4 JAK3 LYN FN1 FGF18 ITGB1 MNAT1 SPTAN1 AP2A2 DDR1 IQGAP1 RAC1 DLG1 CENPE FGB PPP2R5D JAK1 PPP2R5C PSMB10 FGG FGFR1 XPO1 DUSP5 FZR1 EIF3F PPP2CB RASAL3 PHF8 NRG1 ARPC1A RCC2 PIK3CG KIF23 NF1 NUF2 EIF2AK2 CSK MAPK4 NCK1 MED13L RPS21 WDR1 GRB2 NEK6 RPS27 PIP5K1A PPP2CA LIMS1 CENPH VAV3 EIF3C MAPK3 RPS27A CDK2 TIMP1 RASGRP4 PDGFA ABL1 PIK3R1 CTSK EDA2R ITPR3 SPC24 NRAS RAP1B NUP153 CSF2RA DHX36 RALGDS MLST8 AKAP13 L1CAM FZD4 SPRED3 RASAL2 JUN ARPC2 ITGAV COL14A1 PSMB9 GIT1 CDK1 SEH1L CENPT DNAJB1 JAG1 POLA1 PSMB8 PIK3R3 DUSP10 GFRA2 CENPU SPTBN1 KIF2C MAPK11 COL1A2 ARHGAP31 CTNNB1 ORC6 TJP2 IL2RG PIK3CD SPRED1 CASP3 SYK IFNGR2 PTEN FGA FYN NFKBIA ADCY7 EIF2S1 KCNMB1 EZH2 IGF1 SPHK1 NCAM1
Column: Table1.xlsx-Table_S3-Unnamed_67
Caption: Click here for additional data file

Genes (114): ITGB3 NR4A1 KIF1A KIF18A ARPC5 DUSP16 PLK1 MED13L CENPM GNGT2 IL17RD PTPRC JUN CTNNB1 FGB PIK3CD TERT INPP5D PPP2CB BCL2L1 NFATC1 PSMB10 RAC2 PSMB9 PIK3R3 EIF3D RASAL3 FGG PLCG2 TPX2 JAK2 MIS18BP1 EGFR CSK SPTBN1 IL2RA IL18BP PTBP1 DUSP6 PSMB8 SPRED1 MAPK13 NCKAP1L BMP1 IL16 S100A10 NCK2 ADCY3 ERBB4 GRB2 TYK2 NCK1 IKBKB KRAS CSF2RA STAG1 RPS27A IL2RG PIK3R1 SRMS MAD2L1 NRG1 RAD21 RAP1B SYK BLNK LYN FLNA MAPK6 ACTR1A HAVCR2 MAP3K1 RPS21 TSC22D1 MASTL VIM EIF3C CALM1 ARHGAP30 JAK1 UBE2C VAV3 UBA7 TNIP2 RALGDS NF1 LIMK1 RASAL2 DUSP1 FYN ITGB4 RAC1 JAK3 VASP NUP153 CDK1 ITGB1 DYNC1H1 ARHGEF2 ARRB1 H2AC20 CEP57 FN1 SPCS3 CENPI RHOG IQGAP1 PPP2R5C DUSP10 IL2RB NRAS COL18A1 PPP2CA DUSP5
Column: Table1.xlsx-Table_S3-Unnamed_68
Caption: Click here for additional data file

Genes (111): TPX2 JUP PSMB8 PML JAK3 CENPN IL17RD TRIM8 ITPR3 RCC2 RAP1B SPRED1 ARHGAP11A NCAPG2 TOP2A ARPC4 ARRB2 LY86 ERBB4 FGA RIPK2 DUSP8 CENPF TMSB4X FGG PTAFR TAOK1 DAB2IP FGF18 DUSP2 RASAL3 SPTAN1 MAPRE1 FGF17 GAB2 PPP2CB CENPE JAK2 GBP2 PLEK VAV3 XPO1 NRG1 JAK1 COL18A1 ITGB2 DVL3 IL2RA PCM1 PSMB9 FGB CD14 PPP2CA NF1 EIF3M ARHGAP25 PTPRS EIF3D HSPA8 GRB2 RASAL2 TJP2 ARPC2 LYN NUP153 POLA2 DUSP5 PLCG2 TPR CDKN2B IL2RG CASP1 SPRED3 MAPK3 VAV1 EGR1 BCL2L1 NRAS DUSP10 FYN RASGRP4 EGFR AGO4 ADCY3 EIF3A PPP2R5C RPS21 FGFR1 LGMN CBL FZD6 TUBGCP3 SMC1A ISG15 ARRB1 TAB2 TRIP10 INPP5D CALM1 RAD21 RAC1 ACTR3 SPTBN1 NCOA6 NCK2 PAK2 NCK1 P4HA1 NUF2 FN1 SPC25
Column: Table1.xlsx-Table_S3-Unnamed_69
Caption: Click here for additional data file

Genes (104): RAP1B IL17RD PIK3CD ITPR3 FZD1 CALM1 JAK1 CENPF VCAM1 PPP2R5C RAC2 EDARADD ACTR2 PTPN6 NRG1 NDC80 RPS27A MYD88 ARRB2 ITGAV KIF18A ERBB4 ARPC5 SPTBN1 GFRA2 FGG NCAM1 PIK3R1 DUSP5 RHOQ CSF2RA FGF18 FZD4 NFKB1 RAC1 YWHAQ EIF3D CNTRL MNAT1 IL2RB EZH2 VAV3 JAK2 LAMC2 SPDL1 CNKSR2 NDE1 POLD1 RASGRP4 AAAS S100A10 GBP3 NEK6 BST2 IL2RG VWF NRAS ARHGAP1 TCF12 RANGAP1 CBL IKBKB FN1 RASAL3 FGA CAP1 CDKN1A PSMB10 IL2RA DUSP8 AP2A2 NCKAP1L EIF3A DUSP10 AGO1 PTPRS KRAS FES TSC22D1 TUBA1A SPRED1 RPS23 PSMB8 IKBKE CASP2 ERBB2 FGB ITGAM MAPK3 JAK3 CEP192 HOXD4 COL5A1 CENPM NCAPD2 ADCY7 PPP2CB CDK2 LYN CREBBP H2AC20 MAPK11 RPS27 TJP2
Column: Table1.xlsx-Table_S3-Unnamed_70
Caption: Click here for additional data file

Genes (107): ARPC1B CENPN FCER1G CREBBP IL17RD FZD6 CSK RAC1 P4HA2 RPS23 CDK2 IKBKE PML RHOG PIK3R1 CEP78 DUSP8 THBS2 PSMB10 NECTIN2 JAK3 DUSP1 LYN XPO1 LAMC1 NFATC1 NFKB2 NUF2 GFRA2 VWF IKBKB TRIM3 NRAS ERBB4 CKAP5 JAK2 PLK1 IL16 DIAPH3 DUSP5 TPR NDC80 QSOX1 BUB3 RAP1B IL2RA NRP1 GRB2 DUSP10 IL2RG THBS1 CBL HOXD3 EIF4EBP1 IL2RB RHOC FGF18 ARHGEF6 ISG20 MYD88 EIF3A PPP2CB CEP57 AKAP13 FGA ITGB5 YWHAG EMD FGB DUSP6 NUP155 TGFB2 PHF8 SAMHD1 SRGN NCAM1 MAPK3 NF1 FGF17 EIF3B FGFR1 ARHGAP23 ALMS1 PSMB8 CDK6 FEN1 MAPK4 NRG1 ARHGEF12 SPTBN1 ITGAM RPS29 ADCY7 SPTAN1 CTSW FGG FN1 APBB1IP MSN CSF2RA CENPO RCC2 STAG1 DUSP16 PPP2CA IQGAP1 KTN1
Column: Table1.xlsx-Table_S3-Unnamed_71
Caption: Click here for additional data file

Genes (109): DUSP5 IQGAP1 NF1 FGG SPC24 EGR1 YWHAH CENPO NCOA6 USP18 GRB2 NEDD4 JAK2 CDC7 CALM1 CASP3 NFKBIA ERBB4 JAK3 VWF ITGB5 RAP1B CDK4 XPO1 PPP2CA CNKSR1 TOP2A TUBGCP5 COL5A2 RAC2 NUF2 NCAPG2 MIS12 PSMB8 EIF3B FGF18 PIP5K1A NRG1 KRAS OFD1 ITGAL SPTAN1 CNKSR2 LMNA NRP2 CGN FYN TIMP1 NCAM1 NDC80 RHOA COL14A1 DUSP8 FGB ALMS1 PIK3R5 CDK1 CTSS NRAS CREBBP FMNL2 RGMB IRAK3 ARRB1 FGFR1 RASGRP4 FERMT2 FGA ERBB2 KSR1 GFRA2 EIF4EBP1 TNFRSF12A VAV1 DAB2IP ANXA2 CENPF CENPE BST2 CSK RHOG RPS23 PSMB9 DUSP6 MAPK3 TGFB1 LMNB1 IL2RB HAVCR2 KIF2A SPRED3 PPP1R12A NGF SYK JUN PLK4 RASAL2 OSMR FMNL3 ARPC5 CSF2RA SRGAP2 JAK1 ADCY7 NET1 RPL27A FN1 TNFSF15 ARIH1
Column: Table1.xlsx-Table_S3-Unnamed_72
Caption: Click here for additional data file

Genes (105): IGF1 PTPN1 ZWINT FN1 STARD13 EGFR MAP3K1 GRB2 ESPL1 BRCA2 RASAL2 SPRED1 TGFB3 TUBGCP5 SPC24 CTSS LGMN PLXNB1 YWHAE PLEKHG2 IL2RG VAV3 ARRB2 BLNK TOP3A DAB2IP PPP2CB SYK WAS TCF12 NCAM1 RASGRP4 TRIM35 NF1 HNRNPM CDT1 GAB2 ERBB2 PAK2 RAC1 TGFB2 HCK SPHK1 STAG1 ERBB4 CTSB XPO1 DUSP8 YWHAQ EZH2 FLRT2 EIF3G CSF2RA APBB1IP NFATC1 JAK3 NCK1 GNAI2 IL17RC DIAPH1 IL2RB MAPK11 NUP153 FYN MAD2L1 ISG20 RPS27 RARG VAV1 IL17RD NUP160 KRAS JAK2 NRG1 AKAP13 CNKSR2 CDK1 VWF PSMB9 PTPRC DUSP6 CSK ITGA11 COL14A1 TNFSF12 CENPH RGMB ITGB4 PANX1 NECTIN1 RPS27A GFRA2 CDKN1A EIF3B PSMB8 FGA FGFR1 SPTAN1 PSMB10 CNTRL CDK2 JAK1 RAP1B JUN RBBP8
Column: Table1.xlsx-Table_S3-Unnamed_73
Caption: Click here for additional data file

Genes (105): LY86 KRAS CENPF RASGRP4 CSK PSMB8 IRAK4 PIK3CG CGN VAV3 DIAPH3 EIF3H CNKSR1 CCR2 CTSB FZD3 DUSP10 LIMS1 CDKN1A JAK1 FGB SPTBN1 THBS2 FGFR1 ITGB1 NRAS SPTAN1 IKBKB CDK1 RPS27A HNRNPF FGG CENPH PDE2A RIPK2 MAPK11 FYN IL2RA CALM1 JAK3 PSMB10 H2AC20 VAV1 ADCY7 GRB2 CNKSR2 DUSP8 MAD2L1 ERBB2 EGFR INCENP ARPC2 CENPI RHOG TNFSF13 XAF1 FCER1G SPRED1 RAP1B NUF2 SPC25 SOCS3 FGF17 CAP1 NUP155 DUSP7 PTPN6 CEP192 EMD ITGB4 ITGB3 ERBB4 PPP2CB MAPK6 MYH10 IL17RD APBB1IP VCAM1 ARPC1B RASA3 NCAPG2 CASP1 SDC1 KIF23 TNIP2 TGFB1 WNT10A IL2RG CENPA ARHGAP31 GSK3B ARHGEF17 ACTR3 FN1 VWF DUSP3 DUSP6 THBS1 PPP2R5C NRP1 NCAM1 TUBGCP3 ADAMTS4 NEDD4 SPDL1
Column: Table1.xlsx-Table_S3-Unnamed_74
Caption: Click here for additional data file

Genes (100): RAP1B JAG1 SYK JAK2 PTPN2 MRTFA ADAMTS5 TAGAP KIF23 FCER1G OFD1 FES GFRA2 FGFR1 ELN FBN1 FGB DUSP8 FGF18 WASF2 PAK2 IFIH1 FZD3 KRAS NF1 IFNGR1 YWHAG RASA4 ARPC1A PSMB10 RASA3 CSK CAMK2G JAK1 TAB2 SPTAN1 NMT2 CNEP1R1 RPS27A CENPI KIF18A APBB1IP CCR2 TGFB3 IRAK4 POLA1 CNKSR1 RASGRP4 LAMTOR3 FYN NUP155 VAV3 MYD88 ITGB2 NCAM1 MNAT1 CSF2RA DUSP5 FGG GNGT2 RHOC DUSP10 DAB2IP PSMB9 PIP5K1A VWF CDKN1A ARPC1B CDC42 ACTR2 TPR FGD1 PPP2R5B NRP2 NUP62 SPHK1 RBBP7 FN1 RHOA NFKB1 DYNLL1 CNKSR2 ABI2 NRP1 RIT1 UBE2C TRIM35 HNRNPM MAPK3 FAU NRAS ERBB4 TUBGCP3 FGF17 ADCY7 TAOK1 NRG1 DNM1 PHF8 IL17RB
Column: Table1.xlsx-Table_S3-Unnamed_75
Caption: Click here for additional data file

Genes (97): CNKSR1 JAK3 ERBB4 STAT1 MNAT1 ACTR1A IL2RB IL17RD GNA13 LYN CSK LAMC2 CSF2RA CALM1 EIF3F RARG NRAS DUSP8 FGF18 JAG1 RHOG DZIP1 TRIM46 SCAI EGFR RPS27A FGFR1 NF1 SPDL1 GRK2 YWHAB LMNB1 KIF2C NDC1 SRMS RNF168 BUB3 ADAMTS2 FGA ITGB3 IFNGR2 TMSB4X CENPH DDR1 FGB GAB2 DUSP7 NRG1 NCK1 PPP1R12A GSK3B EIF2AK2 RASA3 PSMB8 NEK6 APBB1IP RAP1B FYN CDC42 HNRNPF RGMB CTSL RASA4 YWHAH CLTC RASA1 DUSP5 PTPN6 FGD2 ARPC1A ERBB2 DIAPH2 MAP3K11 DUSP6 ARPC2 GFRA2 IL2RA ANXA2 DNM2 CAV1 CENPE PSMB10 KRAS IGF1 TAOK1 NFKB2 VAV3 VAV1 RAC2 MYD88 CASP2 CENPM HAVCR2 FGG CDK6 SPTBN1 NCAM1
Column: Table1.xlsx-Table_S3-Unnamed_76
Caption: Click here for additional data file

Genes (104): VWF RASGRP4 FGB MAPK4 PIP5K1A YWHAE FGF17 VAV1 RHOB ITGB1 KIF23 THBS1 APBB1IP PLCG2 OSMR NRP2 FCER1G IL16 SPTAN1 CNKSR2 PDE2A DUSP6 PPP2CB FLNB NRAS KSR1 NMT2 GFRA2 IL17RD ARPC1B CREB1 RPS27A KIF2A CD3G RASA1 CTSK TUBA1A KIF18A STAT2 RAC2 RAC1 CENPM PCM1 NF1 ARHGAP30 FN1 CDKN1A LAMTOR3 JAK1 RAP1B TAOK1 NCAM1 NFKBIA FGF18 EMD NUP54 XAF1 RASA3 INPP5D EIF4B MED19 FGFR1 FYN CLASP1 ITGB3 CTSL CAP1 VAV2 EGFR SRMS SPTBN2 FGA PPP2R5C RAD9A RCC2 VAV3 RAPGEF1 LAMC1 RHOG CAMK2G ERBB4 SPTBN1 RHOC MRTFA CSK GNG2 DUSP5 RASA4 NCK1 PPP2R5D NRG1 PTPN6 KIF22 JUP LGMN EIF3C PPP2CA DUSP8 CDK4 ITGB2 CENPN IFNLR1 SELP SYK
Column: Table1.xlsx-Table_S3-Unnamed_77
Caption: Click here for additional data file

Genes (100): CTSS RPS27A CAMK2G STAT3 ABI1 PDPN DUSP5 NUP153 VAV1 RPS21 PLK1 MAPK11 CEP57 CLTC PHACTR2 EHD2 FGD3 CLTA NRAS CDK1 EGFR RHOG IL17RD COL18A1 DUSP7 DUSP8 JUP EDARADD CDC42 SRGN EIF4B SPTBN1 YWHAG PIP5K1A IL17RE H2AX GFRA2 ADAMTS1 INCENP DUSP2 CENPN JAK2 KSR1 FYN SERPINB8 ERBB4 CENPO GSK3B FN1 PPP2R5C PSMB8 TLR9 VWF ACTR3 FGB DYNLL1 STAG1 RASA3 PLCG2 GMIP DZIP1 CRK RASA4 TUBA1A PLA2G4A EIF2AK2 MAPK3 CNKSR2 NDC1 RHOB HAVCR2 FGF18 OSMR PTEN YWHAB APBB1IP DUSP6 MAPRE1 RASA1 LAMC2 CSK CLASP2 RIPK3 RAC1 TAOK1 FGA GRB2 RASGRP4 PSMB10 SYK JAK1 DIAPH3 FGFR1 DOCK1 FZD4 ERBB2 XPO1 IL2RB NCAM1 CDC42EP5
Column: Table1.xlsx-Table_S3-Unnamed_78
Caption: Click here for additional data file

Genes (95): RHOG CDKN1A FCER1G GFRA2 H2AX IGF1 ERBB4 CTNNA1 NCAPD2 TNIP2 KSR1 FGA CDC7 CTNNB1 ARPC1B JAK1 RIPK2 HBEGF VWF CENPT XPO1 CENPF ARPC2 PPP2CB PANX1 APBB1IP RHOA RASGRP4 PSMB9 TLR9 SPTBN1 FLRT2 NCAM1 PLK1 GAB2 FGB CDK2 RASA1 PSMB10 ASH2L CSK KRAS SPC24 MED19 RPS27A DUSP5 LAMC1 CNEP1R1 DUSP7 ITGB1 FYN CRK HCK KIF2A MAPK3 EIF3D FGG CNKSR2 QSOX1 IL17RB NUP153 JAK3 RASA4 FZD4 CTSK SPTBN2 IL17RC NF1 SYK ADAMTS4 IL17RD JUN NUF2 PLCG2 DUSP6 DUSP8 PIP5K1A KIF18A F3 NFKB1 PTPRS MCPH1 KIF23 YWHAH RASA3 FN1 ARHGAP1 RALGDS PIK3CD TOP2A RAP1B ACTR2 NDC1 RHOC CENPO
Column: Table1.xlsx-Table_S3-Unnamed_79
Caption: Click here for additional data file

Genes (97): ITGB3 ASH2L IL1B RHOC CHN2 EIF3A ISG15 RASA4 CTCF GFRA2 GRB2 APBB1IP FGB L1CAM NCOR2 FZD6 DUSP2 NCAPD2 IKBKE NFKB2 FYN GAB2 NRAS IGF1 RHOB CALM1 CENPU CNTRL MIS12 SPC24 KIF6 VAV1 NUP153 MIS18BP1 PPP2R5B ADAMTS5 KSR1 NCKAP1L FGA ABCC4 PPP2CB CDKN1A HNRNPA1 CAMK2B CSK ERBB4 PPP1R12A KIF2C TAB2 PLK4 CENPO PLK1 DUSP5 HBEGF DUSP8 FN1 CAMK2D CKAP5 VWF ITGAL PSMB10 SPTAN1 VAV2 RPS27A FOS RIPK3 RASA1 NCK1 TIMP2 IKBKB PDGFD ITGAM IL2RA NRP1 MAD2L1 MAPK3 ARRB2 CNKSR2 KIF18B DUSP6 YWHAB NCAM1 ARPC3 RPS27 INCENP TIMP1 GBP2 SPHK1 SPTBN2 NGF FGG DOCK1 FLNA PSMB8 CAMK2G RAP1B RARG
Column: Table1.xlsx-Table_S3-Unnamed_80
Caption: Click here for additional data file

Genes (95): ITGB5 SELP FYN PPP2R5B RPS23 PSMB9 IL17RB MRTFA CAMK2G VAV2 DUSP5 TUBGCP3 TNFRSF12A CDC42EP2 CREB1 NRAS KRAS THBS4 NR4A1 CHN1 RHOA ARHGAP8 NUF2 RCC2 CRK GFRA2 GSK3B IL17RD CENPH RALGDS KIF22 GLI3 PPP2CB KSR1 VAV3 SPTBN1 SPTAN1 JAK1 ROCK2 ITGB3 APBB1IP PRKAA1 VEGFD SPP1 CLTC NCAPG2 GNAQ CAMK2D SYK PELI1 VWF PLEKHG2 RARB KIF23 CAMK2B RAC1 IFIH1 CENPT RANGAP1 FGA PSMB8 FN1 GRK2 RASA1 MAD2L1 GRB2 EMD NRG1 GAB2 MAPRE1 HBEGF NDC80 ADAMTS2 MYD88 DUSP16 CSK FGG MED15 FZD6 NCAM1 VAV1 MED23 FGF18 CENPA MAPK3 ERBB4 KIF2C LAMTOR3 RHOB BST2 ITGAX SPC25 CTSS CTCF PTPN6
Column: Table1.xlsx-Table_S3-Unnamed_81
Caption: Click here for additional data file

Genes (89): RHOA VAV3 SPC25 APBB1IP CTNNA1 PSMB10 IL2RB EIF3B LGMN NRAS PLK1 MED15 TIA1 PSMB8 KRAS CTSL CDK2 H2AX RHOB DUSP8 VWF PML ADAMTS4 OSMR FGA CAMK2D JAK1 EGFR FGG ITGAV GRK2 CKAP5 FCER1G PIP5K1A DYNC1H1 VAV1 ARHGEF12 CENPI RAP1B PRKAA1 RPS27A EHD2 TREM2 PPP2R5D PSMB9 DUSP7 MAPRE1 SPTBN2 CREB1 IL2RA SYK PTEN VAV2 PPP2R5B NRG1 MAPK3 CNKSR2 CAMK2G IL16 SERPINB8 CSK CD44 ACTR3 TPX2 NFATC1 FYN FN1 NRP2 ISG20 ARPC1B JAK2 RASA3 DUSP6 ERBB4 GBP3 YWHAG BRCA2 DYNC1I2 VEGFD DUSP1 SRC HBEGF IKBKB CNTRL AP2A2 CALM1 FGFR1 DUSP3 COL14A1
Column: Table1.xlsx-Table_S3-Unnamed_82
Caption: Click here for additional data file

Genes (86): PPP2CB PPP2R5D ADAMTS5 SYK SPHK1 SYNE2 POLA1 PSMB9 CGN RASA4 IL2RA SPRED3 PPP1R12A KSR1 F3 PPP2R5C NRG1 TIMP1 LFNG CDKN2B MAPK3 FGF18 KIF18B CNKSR2 RASA3 DUSP1 YWHAE CTSK EPS15 APBB1IP FLNA CAMK2D CAMK2B CTTN ITGB4 STING1 RPS27A RIPK2 GNB1 CAMK2G IL2RG PRIM2 LAMTOR3 ARPC5 PIP5K1A GRK2 PECAM1 DUSP6 BST2 SRC RHOG FN1 PSMB8 JAK3 FYN VAV1 PPP2R5B STAT3 ARRB1 IRAK3 LYN H2AC20 FGB ERBB4 CLTC HCK DUSP7 NF1 AURKB TAOK1 RHOA CLTA SPTBN1 CALM1 ACTR2 SDCCAG8 EMD HBEGF ROCK2 NCAM1 FZD8 ADAMTS1 IL17RC CTSB EGFR VAV2
Column: Table1.xlsx-Table_S3-Unnamed_83
Caption: Click here for additional data file

Genes (88): RELA EGFR GRB2 APBB1IP JAK1 NDC80 RNASEL KIF6 NF1 NEK6 ARRB2 LAMTOR3 PSMB9 CNKSR1 GFRA2 PLCG2 PAK2 IL2RB RIPK2 SPTBN1 GNB2 NCOR2 PIK3CD NCAM1 FGF18 HNRNPH1 KIF2A DUSP5 PHF8 CNKSR2 MASTL CAMK2D IL2RG CTSD ARHGAP1 TREM2 CSK ARHGEF12 P2RY12 SPTBN2 HNRNPM GRK2 RASA1 PPP2R5D ELN FGFR1 CTSK DYNC1I2 ROCK2 ITGB1 VAV1 FGG RPS27A RASA3 LCP2 RASA4 STAG1 PSMB8 VAV2 OFD1 H2AX ADAMTS2 FOS IL2RA PPP2CB NUF2 ROBO1 PCNA RAC1 NFATC1 PPP2R5C IL17RD FN1 NRG1 VWF AKAP13 EGR1 NRAS CCR2 RALB RHOB ISG20 CENPM CALU PPP2R5B IL17RE SRC IFNGR1
Column: Table1.xlsx-Table_S3-Unnamed_84
Caption: Click here for additional data file

Genes (86): DUSP7 IL2RA DUSP8 PIP5K1A ARHGAP11A FN1 RCC2 HNRNPM FGFR1 LMNA FGG ITGB3 PSMB10 DAB2IP STAT3 MIS12 KTN1 DNM1 CSK APBB1IP PAK2 CTTN COLGALT1 PRIM2 HAUS4 ERBB4 SMC1A PPP1R12A IL17RD CENPT MED12 LAMC1 NF1 HBEGF RHOA HCK SPTBN2 PTPN6 IL2RG TIMP2 SYK IFNGR2 CTSL COL6A2 PLCG2 ARRB2 PTPN1 SRC VANGL2 PPP2R5C RPS27A NDC1 JAK2 SP100 NEDD4 TAB2 ADCY3 MAPK3 LMNB1 CENPN CGN SPRED1 IL2RB POLA2 PSMB8 FGF18 IL1B DUSP6 FYN PPP2R5B FGA GLI3 VEGFD ANGPTL4 GAB2 ARRB1 GNAQ PPP2CB CREB1 VAV3 EGFR RHOJ ARHGEF17 PPP2R5D PDE3A RASA4
Column: Table1.xlsx-Table_S3-Unnamed_85
Caption: Click here for additional data file

Genes (89): NR4A1 IL16 MAPK3 XAF1 PAK2 IL17RB CENPO ADAMTS1 IL17RD KIF2A CDC7 TYMS PPP2R5C DUSP10 FYN PLEKHG2 PSMB10 CNKSR1 IL2RB IRAK4 IL2RG RASA3 CDK2 PPP2R5B GNB4 BUB3 NF1 CTSB FGG JAK3 MED10 ADCY3 VCAM1 HNRNPA1 CDC42 NRG1 RASA1 HNRNPM HNRNPF RHOG NCAM1 AP2B1 ARHGAP8 SRC CNKSR2 IKBKB EGFR CENPU FGF18 FN1 PCNA KRAS PIP5K1A GRB2 RPS27A RAD51B PPP2CA TRIM35 TGFB2 DUSP8 ARRB2 RIPK2 ROBO1 WASF2 RANGAP1 ITGB2 CAP1 HAUS6 TUBA1A ITGAX TOP3A PTAFR ARHGEF4 CAMK2B KIF18A CREB1 VAV1 ARHGEF7 PDGFD DUSP7 PSMB8 PSMB9 FMNL3 CDK1 GFRA2 DUSP5 NRAS MED11 LAMC1
Column: Table1.xlsx-Table_S3-Unnamed_86
Caption: Click here for additional data file

Genes (92): NR4A1 IL7R PLA2G4A FN1 HBEGF CDK6 AP2B1 PTPN6 GPC1 RPS27A HNRNPF CNKSR2 IL2RB NF1 YWHAB KIF23 FGG GNB1 KRAS SPRED3 ARHGEF17 IRAG1 DUSP6 TGFB1 DNM2 COL6A1 NCAM1 CRK GRB2 IKBKE ARHGEF12 FGB NUP155 JAK1 MED10 SPTBN1 IL2RG IL17RE CDK1 VANGL2 LAMC2 DUSP16 INCENP DUSP8 CALM1 NRG1 PPP2CB RASA4 GFRA2 SRGN CTSK SLC7A5 RASA3 RAC2 GRK2 PRIM1 XPO1 STING1 CASP3 CENPA GNAI3 IL17RD CAMK2D FGF17 DUSP3 MYH9 PSMB8 PPP2R5D CSK VAV1 CENPE CREB1 NUP153 APBB1IP PSMB10 FGFR1 NRAS ADCY7 MAPK13 ROBO1 PPP2CA RHOC CKAP5 SPC24 NMT2 VAV2 ITGAV LFNG NDE1 IL2RA CD72 EGFR
Column: Table1.xlsx-Table_S3-Unnamed_87
Caption: Click here for additional data file

Genes (88): CALM1 DIAPH1 JUP MAPK3 KIF2A AP2B1 STAT3 CSK FCER1G DUSP5 EGFR ADCY7 PPP2R5C GFRA2 PPP2CA DYNLL1 RASA4 SPRED3 STAT1 MLST8 ARPC1B SPTAN1 TAX1BP3 RASA3 RASA1 PPP2R5D RHOB SPRED1 NR4A1 MYO9B SLC7A6 NF1 LAMTOR3 DUSP8 IL2RA JAK2 FGF18 SPP1 CLASP1 CALU DUSP7 VAV1 CDK4 AP2A2 TIMP1 PSMB9 PSMB8 FGB CASP3 FGA IL1B AGO4 CTNNA1 PSMB10 DUSP6 ITGB1 COL6A3 MAD2L1 MYH9 CAMK2B ADCY3 GRB2 RAC2 XAF1 TGFB3 DZIP1 LAMC1 MAP3K14 RAC1 RANGAP1 HBEGF FYN RELA MAPK11 KRAS PPP2R5B GAB2 ARHGEF17 IL17RD CNKSR2 LAT2 MIS12 PPP2CB ERBB4 NRAS MRTFA YWHAQ IL2RG
Column: Table1.xlsx-Table_S3-Unnamed_88
Caption: Click here for additional data file

Genes (85): PIP5K1A LMNA RNF168 FYN RIPK3 GFRA2 SPTBN1 CTNNA1 NR4A1 RHOU PSMB8 PSMB10 CDC42 FGFR1 RHOD TAX1BP3 IKBKB CASP2 LCP2 CENPF GPR18 SPC25 FGF18 RHOA JAK3 RASA4 EGFR APBB1IP KRAS SMC1A H2AX OSMR IL17RD JAK1 MMP7 PDE3A NGF FN1 GRB2 AGO1 PSMB9 TYK2 ITGAL MYO9A TBL1X TIMP2 NRG1 RASA1 ARHGAP1 CAMK2D ABCC4 PPP2CA CTSD PPP2R5C DOCK6 CRK CLASP2 IL2RA CDK2 DUSP6 VAV1 POLA1 ERBB4 THBS1 PPP2CB FGG MYD88 RAC1 KIF2A STAT2 MAPK13 DUSP2 TYMS LAMTOR3 CNKSR2 SPRED1 MIS18BP1 RELB NRAS DUSP10 IL2RG CALM1 ESPL1 PTPN2 IL2RB
Column: Table1.xlsx-Table_S3-Unnamed_89
Caption: Click here for additional data file

Genes (80): CKAP5 JAK1 FGA HBEGF KIF2A NCAM1 RAD51B CENPA KTN1 RAD50 INCENP CDKN1A MAP3K11 IL2RB SYK EVL RHOG CD48 PSMB8 ANXA1 CNKSR2 HNRNPF CBL SPTAN1 RAC2 CTNNA1 LGALS3BP ERBB4 DUSP8 PSMB10 PSMB9 COLGALT1 CALM1 NRG1 ITGAX NF1 KIF2C TLR1 ITGA4 CDK1 H2AC20 CTSB DAB2IP IL2RG APBB1IP LAMTOR3 CTSS DUSP6 GNB5 MEF2D IL16 EIF2AK2 GNAI2 SPRED3 KRAS ADCY3 CREB1 RASA1 RPS27A IL17RC LCP2 FGFR1 MAPK3 CDC42 KIF18A VAV1 NUF2 RAC1 ERBB2 IL2RA PPP2CB IL17RD VEGFC PELI1 MAPK11 FGF18 SPTBN1 JAK2 NRAS DUSP10
Column: Table1.xlsx-Table_S3-Unnamed_90
Caption: Click here for additional data file

Genes (79): NMT2 NRAS NCAM1 ITGB1 NUP153 EVL VAV2 PSMB8 AP2B1 CRK CENPT DUSP6 RARG JAK3 IL17RD CCR2 NF1 AKAP13 FGFR1 GFRA2 NCK2 NR4A1 PAK2 LAMTOR3 INCENP PPP2R5C HAUS2 DIAPH3 ITGAV PPP2CB KIF2C ERBB4 IL2RB ITGAM FCER1G PPP2CA RIT1 ERBB2 MAPK11 CTSB VAV1 CENPE HCK CSK RASA3 DUSP5 CNKSR1 RPS27A ADAMTS4 HBEGF DUSP8 ADCY7 FGF18 CDC42 SLC7A5 CNTRL TUBGCP3 CDK6 ITGA3 RHOA CAMK2B DUSP1 CALM1 RAPGEF1 KRAS ARAP1 PPP2R5D AGRN IGF1 CIITA ARHGEF2 IL2RG GIT1 CNKSR2 MAPK3 CBL RIPK2 APBB1IP FN1
Column: Table1.xlsx-Table_S3-Unnamed_91
Caption: Click here for additional data file

Paper: PMC9893022 (part 3 of 7)
